Source: Rummagene, which extracts columns of genes from supplementary tables. Genes are given as human symbols even where the study used another organism, and not in the table's order.

Genes (19): CCL5 DOCK7 DUS3L EIF2AK2 GADD45B HDAC4 IFIT1 IFIT2 IFIT3 IFITM1 IFITM2 IFITM3 IL15 ISG15 ISG20 JOSD2 KLHL17 NME3 PAX8
Column: jvi.02118-24-s0003.docx-2-Gene_ID

Paper: PMC12548407
